Paper: PMC9253409
Source: Rummagene, which extracts columns of genes from supplementary tables. Genes are given as human symbols even where the study used another organism, and not in the table's order.

Column: main.nxml--Gene_symbol
Caption: 31 mRNAs were downregulated (Fig. 5A). Furthermore, we analysed the in TOP10 upregulated genes (**Table 4**)  Top 10 target genes with predicted upregulated expressionPTPRDTNIKRASGEF1BMGAT4AHOXA9NDRG2ATP11AHIPK1HNRNPUJAKMIP2
Genes (10): ATP11A HIPK1 HNRNPU HOXA9 JAKMIP2 MGAT4A NDRG2 PTPRD RASGEF1B TNIK
